Source: Rummagene, which extracts columns of genes from supplementary tables. Genes are given as human symbols even where the study used another organism, and not in the table's order.

Genes (12): CBL CTNNB1 FOS GRB2 IL10 IL1B IL4 IL6 JUN PIK3CA PIK3R1 RELA
Column: ijms-26-10012.nxml-Table_2-Gene

Paper: PMC12563194
